Gene lists read by software from the paper's tables and supplementary files (Rummagene). Names were converted to human gene symbols, whatever the organism studied; row order is not kept.

Genes (656): PDLIM1, ALS2CL, HPGDS, RAD54B, UMODL1, B3GALNT1, PODXL2, TTC39A, STMN1, MLC1, JPH1, KIT, SLC2A12, CTSE, SOHLH2, GJC2, IQGAP3, SEC14L3, TSPAN7, PBK, RNASE4, HMBS, SELENOP, OGDHL, SLFN14, PLK1, NCAPH, GCM1, TUBA1C, KIF11, DCN, PNP, USP6, TONSL, GCSAML, E2F1, SAGE1, GPER1, OR14L1, GPR146, PKMYT1, ORC1, FAT1, KRT17, ORC6, HEPACAM2, SOCS2, E2F8, RRM1, SNCA, CPXM1, PARPBP, BEST3, FOXC1, TEX30, NIPSNAP3B, PRIM1, IL40, MDK, CDK1, NBEA, GINS2, PRSS57, ACOT7, ITPKA, GALR2, SLC7A11, BAIAP3, KIF4A, PRC1, TUBG1, EPB42, AKR1C3, TLCD1, HOXA6, AIG1, FAM171A2, STAR, EPDR1, TPX2, JPT2, STRADB, PARM1, KLHL13, ENPP3, ACKR1, POGLUT3, KNL1, HJURP, CHAC1, HOXA3, MCM3, CD5L, CYP7B1, RFESD, CEP57L1, HMMR, TYMS, CTSG, MYLK2, TSLP, TEDC2, CLEC2A, MTSS2, ADGRF5, PRICKLE2, CLC, CKS2, DIAPH3, SUCNR1, KLRF2, PLEK2, RAD51AP1, PRG3, ST8SIA6, RHEX, CTSK, SORBS1, TEC, HHLA2, SAXO2, RUNDC3A, CDCA5, AIF1L, CCDC34, ME1, LRRCC1, ANLN, TSPO2, COL24A1, AURKA, NNMT, KLHDC8A, NRG1, TFR2, TMTC1, ASGR2, CIP2A, RBBP8, HOXA7, HOXA10, CCDC138, CCNB1, IRAK1BP1, HBZ, CTNNAL1, RFC4, HACD1, SV2B, TMCC2, CLSPN, MELK, LIN9, SACK1F, BRCA1, ZWILCH, LRTM3, ARMC9, CELSR2, SLC14A2, CCL1, AMPH, HIPK4, TCF19, PKDCC, KCNK5, VENTX, TRIM29, CDC6, CDCA2, ANGPT2, AFDN, KCNK13, RNASE2, CDKN3, AK7, NRG4, PTPRF, THNSL1, CCDC150, SPC24, SH3TC2, LRRC2, ABCG2, VAT1, CCNA2, PPP1R2C, CGNL1, RAD51, KRT13, RNASE1, GYPA, KIF2C, SPART, DDAH2, ATP1B2, LRRC17, TMEM63C, RAB7B, MCM8, SNAI2, WEE1, FN1, FEN1, CPAMD8, C7, GIPC2, SEC14L4, ANKRD18B, VCAM1, POLQ, RASGRP3, GDF15, CIT, PRTFDC1, BLM, MNS1, AVP, ZSCAN31, ABI3BP, CD1C, POFUT3, RTN4R, CCNB2, IFIT1B, SLC45A3, MGAT5B, KIF26A, RAB27B, BUB1B, SSX2IP, TSTD3P, MCM10, ARPP21, HBG1, OIP5, B4GALT2, HLF, RRM2, COL4A2, SKIDA1, JADE3, NCAPG, WNT5A, SLC6A19, GGT1, RTN1, FAT3, UBE2T, MKI67, CKAP2, MCM4, ERFE, FKBP7, ATAD5, CENPU, DLGAP5, LNX2, RAB3IL1, BIRC5, NREP, KIF18B, NTRK2, CNKSR3, NUF2, ESCO2, MACC1, DSCC1, TRNP1, HLA-C, INKA1, CRISPLD1, TMEM8B, CEP55, IGSF22, PYCR1, FAM47E, POLE2, FOXM1, CDC20, CDS1, MSRB3, MGAT3, SEMA3A, PLK4, GMNN, AQP1, A4GALT, MAPK12, PRKAR2B, STRIP2, CCL23, ZBED8, IRX5, UNG, SOBP, ROBO1, TTC9, ZDHHC19, RHAG, CDC25C, RAB6B, BRCA2, TOP2A, LARGE1, KIF23, BCAM, MTFR2, CDCA3, SPARCL1, COBLL1, HBG2, ANKRD28, YPEL4, EGFL7, SMC4, MRPL23, PLTP, GALNT5, MCM6, VWA3B, PLCH1, MYBL2, FBLN2, TCEAL9, CCDC42, SPDL1, MATN4, SPINK2, ARHGEF37, ARNT2, NTN1, SPTB, POC1A, FBXO43, NUCB2, SLC2A1, HACD3, TGFBI, KIF20A, TRIP13, SPP1, GUCY1A1, UTF1, SAPCD2, CA3, AHSP, KLHL33, PCLAF, FBXO5, C1QL1, MUC19, EXOC3L4, DCLRE1A, DNA2, CT45A10, DTL, IRX3, SGIP1, CCRL2, NDC80, APBA1, IGLL1, MYO1B, UNC80, ERCC6L, CLEC20A, MSH2, TMEM217, MALRD1, CR1L, RACGAP1, IFT56, REN, CENPF, CDT1, GPX7, TCF15, ART4, IRGM, SACK1A, ACSM3, OR52A5, ADGRL4, PPAT, RTN4RL2, TROAP, FAM221B, ERLIN1, CKS1B, IFT22, NR1I2, NPW, TFPI, TMEM17, CD1A, SEPTIN10, SLC27A2, CCDC92B, AGT, CDK2, TNFRSF19, ACTRT3, ZNF273, EPX, MEIS1, E2F7, UNC5C, KCNH2, SCIN, UROC1, XK, CDCA8, KPNA2, CENPM, TTK, PCNA, CENPE, ASPHD2, EZH2, TNFSF4, ZNF99, ZNF285, CLDN7, BPGM, ACHE, GSTM5, LRRC63, SLC6A8, RARRES1, CHEK1, DYNC2I2, PKD1L3, CENPH, SMPDL3B, IL17RE, GLI2, KIF14, CENPA, ESPL1, SPOCK3, HEMGN, GTSE1, CENPL, AMN, LGALS3BP, KIF24, CDH1, HTRA1, STXBP5L, ADGRV1, VIPR1, ZNF488, H2AX, TMEM106C, FZD2, EME1, MS4A3, LRRC75B, HBA1, SLC4A1, PTX4, TK1, SRGN, PTTG1, SGO1, DRC12, CKAP2L, DIRAS2, CCNE1, CA14, TGFB2, KLC3, CA1, IRS1, FECH, SEMA3F, CRPPA, NCAPG2, TMOD1, ATP6V0D2, SIN3B, RMI2, PROM1, LRRC34, CRYBG2, NR5A1, EXO1, ABCA8, MYB, KCNE5, SPAG5, ASPM, KLF1, SPTA1, GATA1, SLC7A5, XRCC2, CD1B, PPP1R27, GGH, SMIM24, SLC6A9, MAD2L1, ZNF367, SKA3, ATL1, CEP70, SLC16A9, RTL3, ATAD2, RECQL4, RET, RUFY3, CENPN, EBF1, NPAS1, DEPDC1B, NAALADL2, TIMD4, PRRC2A, HYAL3, RAP1GAP, GPR155, SOX6, ABCC4, BUB1, CABP1, ANGPT1, SVOPL, ATP8B4, ALAS2, CCNE2, CFAP74, RASL10B, GYPB, SMC2, FAXDC2, ANKRD9, PRG2, TSPAN13, CDH11, PTGER1, APOE, TMEM97, LPAR4, CTTNBP2, WDR76, C9orf40, RUMY2, C3orf80, RUFY4, DYRK3, NEK2, PRSS12, CENPK, STPG1, LUM, OSBP2, NCS1, CDC25A, CPB1, CDK6, MCM2, CDC45, SPESP1, ZNF385C, WDHD1, ZNF66, GUCY1B1, ECT2, HBQ1, KIF18A, APOD, PAQR9, CCNA1, NEIL3, TMPRSS4, SYTL4, GABRD, CFAP263, ALDH5A1, HBA2, PAICS, PHACTR3, NUSAP1, STIL, COL23A1, POU1F1, CNN3, LRRC70, ZNF697, DEPDC1, REXO5, SLC4A3, PLPPR3, HOXA9, TFRC, TM7SF3, FAM178B, BIK, CENPI, NR4A3, FANCI, UBE2S, RNASE3, LAPTM4B, BAHCC1, TRAIP, SHCBP1, CLDN12, OVOL1, MND1, LCT, HBD, SCN2A, RHCE, BSPRY, CPAP, ADORA1, PCDHB14, FAM149A, HBB, BRIP1, CD1E, ADAMTS7, CST7, UBE2C, SGO2, CRB1, OR10Z1, SFRP2, DPP10, LOX, CCNF, ANK1, CFTR, MMRN1, GYPE, CA2, CD200, IPO11, HBM, REG4, NGFR, MMP7, HLTF, SEZ6L, LAMA3, PHF24, KCNQ5, ZWINT, TMEM98, GPC5, BBOF1, NRP1
Column: 41467_2022_29142_MOESM5_ESM.xlsx-Sup_Data_3-Supplementary_Data_3_Differential_gene_expression_ASXL1-mutant_versus_-wildtype_chronic_myelomonocytic_leukemia
Caption: gene expression analysis (829 differentially expressed genes, FDR < 0.050, Fig. 2a, Supplementary Data **3**)  Supplementary Data 3

Genes (675): AFDN, CDCA8, ADGRV1, DNA2, CELSR2, PNP, MGAT5B, ANKRD9, NCAPH, OR10Z1, CDC25A, USP6, SOCS7, ANGPT2, PTTG1, NDC80, MS4A3, TGFB2, C7, AURKA, LAMA3, H2AX, TPX2, HIPK4, RAD54B, OIP5, CNN3, NR1I2, ATP6V0D2, PHACTR3, CDCA3, RHAG, HYAL3, MCM6, EZH2, TCF15, POU1F1, COL4A2, GGH, RUMY2, SIN3B, TFRC, TCEAL9, CHEK1, HLF, PLK4, NCAPG, RECQL4, WDR76, CPAMD8, ARMC9, LARGE1, ESCO2, KCNE5, FAT3, BEST3, LIN9, ESPL1, LILRB1, CST7, HACD3, CTSG, CENPL, SHCBP1, TMEM8B, RAB27B, TMPRSS4, APBA1, HJURP, IFT56, TUBG1, E2F7, ASPM, DIAPH3, REG4, IRX3, PRSS57, PRSS12, ANKRD18B, HBA1, MDK, CDH11, LRTM3, BAIAP3, FECH, CENPM, SV2B, RTN1, JADE3, TMEM106C, NRP1, POLE2, DSCC1, UNC80, ZNF385C, KLHL33, ATP8B4, RAB6B, MEIS1, PRG3, ST8SIA6, YPEL4, RUNDC3A, CCNA2, TYMS, FKBP7, GATA1, IGLL1, THNSL1, CRISPLD1, SYTL4, NPAS1, KIF18A, KCNK13, STIL, CTSK, SMIM24, HLA-F, CTNNAL1, HBG1, PLK1, KIF20A, SORBS1, SLC7A5, FOXC1, MAPK12, CGNL1, LILRB4, COBLL1, HOXA10, FEN1, ZNF697, HBD, ARPP21, TSPAN13, PROM1, RRM2, BRCA1, HLA-DQB1, ACKR1, CENPA, ARNT2, CFTR, LILRA6, DHX16, BCAM, TIMD4, KLF1, FN1, PRKAR2B, FAM47E, CT45A10, PKD1L3, ADAMTS7, CPAP, SLC2A12, PLPPR3, GABRD, DTL, NPBWR1, NUF2, CDK6, ORC6, MSRB3, CLEC2A, SELENOP, GUCY1B1, ANLN, KCNK5, KIF4A, SEMA3A, RAP1GAP, APOE, HLTF, SLC4A3, CDT1, BRIP1, KLHL23, LPAR4, RAB7B, RHCE, NCAPG2, PBK, CR1L, ALS2CL, SH3TC2, CA3, CCDC150, ATP1B2, TUBA1C, HMBS, TSTD3P, POLQ, SPINK2, CTTNBP2, KCNH2, SPP1, GSTM5, PLCH1, CD5L, PRICKLE2, CCDC138, LRRC2, ROBO1, LRRC75B, GDF15, RAD51AP1, EPDR1, RUFY3, PARPBP, CD200, HBG2, UROC1, REXO5, C1QL1, PBX2, CA1, ZNF285, ORC1, PODXL2, SOX6, NGFR, SOHLH2, ART4, FAT1, ZNF99, SLFN14, ADORA1, CENPH, CKS1B, HBA2, KIF14, ATAD2, SAPCD2, MCM10, TK1, ITPKA, TRNP1, HPGDS, FAM178B, PPP1R27, SKIDA1, SMC4, SACK1A, NR4A3, NPW, EPX, RFESD, CCL1, TEX30, CDC20, ERCC6L, EPB42, E2F1, CCNE2, AHSP, TRIP13, CENPK, NREP, BUB1, CCNB2, COL24A1, ZNF273, POGLUT3, KPNA2, GPX7, IRGM, HOXA6, VENTX, CKAP2L, CKS2, ZBED8, MALRD1, ACOT7, UBE2C, ASGR2, CDS1, TRIM29, MNS1, CDC45, HBZ, OGDHL, POC1A, TOP2A, LNX2, RARRES1, EXO1, DLGAP5, TRAIP, OSBP2, GUCY1A1, GGT1, SOCS2, IRS1, PRTFDC1, GCM1, MYBL2, RMI2, TM7SF3, AGT, SPESP1, KIF18B, RUFY4, CLSPN, FAM149A, UBE2T, ME1, GYPE, HEMGN, TMEM98, LRRC63, DCN, PKMYT1, PRC1, MGAT3, SMPDL3B, SLC2A1, DDAH2, SGO1, SAGE1, PLTP, ABCG2, SEMA3F, EBF1, SCIN, EXOC3L4, SOBP, CEP70, SPAG5, RRM1, CCNF, CRPPA, CENPU, CA2, CDC6, PCLAF, SEC14L4, SPART, HOXA3, CLC, TFPI, SMC2, JPH1, MRPL23, CENPE, SFRP2, SVOPL, ADGRF5, GJC2, ZNF367, CDK2, GPC5, PCNA, FAXDC2, SPARCL1, NAALADL2, KNL1, RFC4, NTRK2, OR52A5, LRRC34, HEPACAM2, SRGN, B3GALNT1, CCDC92B, KRT13, GYPB, MAD2L1, FOXM1, HMMR, SSX2IP, HHLA2, CYP7B1, KLC3, STMN1, NEIL3, RTN4RL2, IGSF22, MTSS2, PRIM1, CFAP263, KCNQ5, TNFSF4, MYO1B, COL23A1, KIF11, CDC25C, DYNC2I2, CRYBG2, CD1B, AK7, CD1C, CPXM1, SLC7A11, TMEM217, KLHDC8A, TMOD1, TMTC1, HBB, C9orf40, SACK1F, BSPRY, TCF19, CCNB1, CLDN7, E2F8, NNMT, RHEX, ANK1, IRX5, STRADB, MYB, CLEC20A, CRB1, REN, ZNF488, MTFR2, RNASE2, ECT2, TNFRSF19, MCM2, PPP1R2C, CCDC42, RNASE4, HLA-A, CDCA2, IRAK1BP1, ADGRL4, AVP, ZNF66, PPAT, TSPAN7, ENPP3, BIK, DPP10, SPOCK3, HBM, DIRAS2, MACC1, DEPDC1, SNAI2, LCT, ZDHHC19, CKAP2, CHAC1, MELK, CDK1, MMRN1, UNC5C, SKA3, FZD2, IQGAP3, PKDCC, SUCNR1, CEP57L1, LRRC70, HOXA7, TGFBI, SEC14L3, UBE2S, ACSM3, AQP1, RTL3, MATN4, SLC16A9, STAR, POFUT3, KIF2C, MKI67, LST1, WEE1, SGO2, CIP2A, MYLK2, GINS2, MUC19, NIPSNAP3B, B4GALT2, APOD, ANKRD28, RACGAP1, TTK, FBXO43, NUCB2, CD1E, ZWILCH, PDLIM1, ACHE, ARHGEF37, TROAP, DYRK3, WNT5A, BRCA2, SPTA1, SLC6A8, TSLP, RET, TMEM63C, PLEK2, AMN, SLC45A3, ALDH5A1, WDHD1, IPO11, FBLN2, KIF23, PAICS, ACTRT3, ALAS2, DRC12, EGFL7, ABCA8, HOXA9, AIF1, CA14, CDCA5, UTF1, TEC, MCM3, RAB3IL1, NRG4, XRCC2, CIT, CD1A, BAHCC1, NCS1, INKA1, PRRC2A, HACD1, FANCI, KLRF2, VAT1, ERFE, TSPO2, CCRL2, TFR2, SLC27A2, BUB1B, PHF24, ABI3BP, DEPDC1B, ASPHD2, GABBR1, MSH2, CENPF, CPB1, GPR146, NTN1, ERLIN1, VWA3B, IL40, TMEM97, DCLRE1A, HBQ1, KIT, SEZ6L, IFT22, CENPN, TEDC2, NBEA, BBOF1, ZSCAN31, ABCC4, MCM4, SPC24, GLI2, STXBP5L, C3orf80, GCSAML, RASGRP3, GPR155, HTRA1, SGIP1, GPER1, CEP55, TONSL, RTN4R, TLCD1, SPTB, GPI, HLA-DRB1, RAD51, HLA-C, GALR2, NR5A1, ZWINT, NRG1, PTPRF, SPDL1, RASL10B, CNKSR3, PLA2G2C, LRRCC1, SCN2A, CCNA1, LRRC17, MLC1, PYCR1, HLA-DQA1, HLA-DRB4, RBBP8, CDKN3, CDH1, MCM8, FAM221B, CFAP74, IFIT1B, LAPTM4B, TTC39A, PTX4, PRG2, NUSAP1, BIRC5, CCL23, GYPA, FAM171A2, LOX, RNASE1, GALNT5, AKR1C3, NEK2, SLC6A9, IL17RE, KIF26A, UMODL1, CTSE, LGALS3BP, MMP7, OR14L1, VIPR1, RNASE3, KLHL13, AGPAT1, AIG1, CCNE1, AMPH, SAXO2, GTSE1, BLM, GMNN, SNCA, CABP1, VCAM1, PCDHB14, OVOL1, FBXO5, AIF1L, ANGPT1, SLC14A2, PARM1, CCDC34, CLDN12, GIPC2, TMEM17, ATL1, A4GALT, PAQR9, STPG1, SLC6A19, UNG, KIF24, TTC9, TMCC2, KRT17, STRIP2, SLC4A1, SPC25, CENPI, LUM, BPGM, PTGER1, EME1, ATAD5, MND1, XK
Column: 41467_2022_29142_MOESM5_ESM.xlsx-Sup_Data_3-Unnamed_1
Caption: gene expression analysis (829 differentially expressed genes, FDR < 0.050, Fig. 2a, Supplementary Data **3**)  Supplementary Data 3

Genes (213): CD5L, LCT, LUM, CA3, ABI3BP, LILRA6, PRG2, RNASE2, EPDR1, SLC6A19, IGLL1, KLHL23, LRRC17, SFRP2, PKMYT1, NGFR, HBB, TYMS, GUCY1B1, NRG4, FKBP7, DCN, NR1I2, TOP2A, SLC6A9, RTN4R, RHAG, GGT1, EGFL7, BCAM, HYAL3, CDK6, TNFSF4, VCAM1, ATP1B2, NEIL3, LAMA3, COL24A1, SVOPL, FAT3, TSPO2, AQP1, CCL1, SMPDL3B, TFRC, SPARCL1, CDC25A, PKD1L3, SV2B, HMMR, CCNE1, MELK, MATN4, CA1, NUCB2, COL23A1, GYPE, TTK, VAT1, EPB42, SCN2A, CD200, CCNA2, LOX, AKR1C3, ADGRF5, IL17RE, DPP10, WEE1, PLK1, SUCNR1, CDC25C, PLCH1, ANGPT1, SEMA3A, UMODL1, MDK, RRM1, BLM, NTRK2, PRIM1, TMPRSS4, AURKA, GMNN, CRB1, BUB1, OR52A5, ABCC4, GUCY1A1, PTGER1, STRADB, COL4A2, CDKN3, SEMA3F, ABCA8, BIRC5, RNASE1, NEK2, SLC2A1, PTPRF, KLHL33, CST7, ESPL1, GYPB, ACHE, LPAR4, CPXM1, PROM1, KIF11, KCNK5, OR10Z1, BSPRY, MYLK2, CCNA1, VWA3B, CCNE2, HLA-DRB1, PRTFDC1, BRCA1, CDK2, APOD, CPB1, ALDH5A1, CTSE, CDH1, PPAT, CCNB1, MMRN1, SLC7A11, ACKR1, LGALS3BP, KCNQ5, CCRL2, NTN1, CTSG, PLK4, RAD51, CHEK1, AVP, ART4, CYP7B1, C1QL1, TEC, SPINK2, CDK1, REG4, GPX7, FEN1, SLC45A3, GABRD, CR1L, HPGDS, GGH, GLI2, TFPI, GSTM5, OR14L1, ENPP3, PRSS12, CA2, C7, SLC7A5, RHCE, TUBA1C, TSLP, DYRK3, NR5A1, KCNH2, GDF15, EPX, SNCA, PKDCC, PBK, HLA-A, TNFRSF19, ADAMTS7, SLC16A9, BUB1B, KLHL13, GPR146, PLTP, MMP7, SRGN, SELENOP, PNP, RASGRP3, PRSS57, SLC6A8, APOE, RRM2, TK1, FAT1, NAALADL2, MAPK12, RNASE3, KIT, ABCG2, NPW, SLC4A1, CCNB2, CCL23, CIT, ADGRL4, GYPA, AGT, TSPAN7, NR4A3, GPC5, RET, ANGPT2, NNMT, REN, TUBG1
Column: 41467_2022_29142_MOESM6_ESM.xlsx-Sup_Data_4-Supplementary_Data_4_Functional_annotation_of_genes_overexpressed_in_ASXL1-mutant_chronic_myelomonocytic_leukemia_druggable_targets; 41467_2022_29142_MOESM6_ESM.xlsx-Sup_Data_4-Unnamed_1
Caption: up-regulated genes in ASXL1MT CMML, 217 were considered therapeutic targets (Fig. 2a, Supplementary Data **4**)  Supplementary Data 4

Genes (473): STAT1, CREB3L1, PAX4, NFYB, LHX9, MEOX2, GABPA, OLIG3, KLF5, HEY2, ALX3, CEBPE, MEIS1, RARG, MEF2C, E2F2, LBX1, HOXD11, KLF9, DUX4, HLF, CEBPD, HEY1, INSM1, CREB1, MXI1, UNCX, GLIS1, FOS, ASCL2, ZNF740, ZNF354C, JDP2, TFEB, RFX1, NR4A1, MEF2A, E2F6, NPAS2, LHX4, EBF1, MEF2D, ZIC1, NRL, FOXC2, MYOD1, ZBTB7A, RXRG, PITX1, GATA3, POU6F1, ARX, FOXD1, FOXO1, TGIF1, DMBX1, LMX1B, PHOX2A, NEUROG1, TCF7L1, PAX3, HOXD12, BCL6B, MLXIP, GATA6, EHF, NFE2, ZNF263, MAFK, LHX8, ELK4, YY2, VSX2, SIX3, RORC, TCF7L2, USF2, FOXO3, E2F8, MYOG, STAT6, NFIL3, HNF1B, DLX4, ID2, KLF1, PAX5, PBX2, GRHL2, RXRB, MNT, CDX2, EGR3, ESR1, MITF, TEAD4, PKNOX2, RHOXF1, NFE2L2, PHOX2B, HMX1, FOXO6, MAFB, LHX3, GSX2, MEIS2, FOXJ2, SHOX, GMEB2, CEBPB, DUXA, SOX9, BATF3, POU3F3, ZNF282, MNX1, HIC2, RAX, BHLHE23, TCFL5, POU5F1B, MAFG, PROX1, MYC, HOXB5, VSX1, ZSCAN4, HES2, NFATC3, GBX1, BARHL2, IRF7, ESR2, NR2E1, PAX9, SPIB, IRF4, DBP, TBX1, ID4, SP3, PAX2, HNF1A, NR3C2, FOXI1, POU1F1, POU3F1, ARNT, RAX2, NOBOX, RARB, BCL6, HOXA2, FOSL2, LBX2, E2F7, EN1, CDX1, RFX5, BSX, KLF14, VENTX, RBPJ, NR2F1, SPDEF, IRF5, HIF1A, SP4, DLX6, ESX1, HOXC9, PAX7, ZEB1, NRF1, FOXF2, ZNF410, OLIG2, FOXB1, SOX15, GFI1, TBX4, HOXD13, NR1H4, E2F1, POU3F4, ATF7, MYBL2, MSC, FOXD2, SOX17, FOSL1, ZBTB18, DMRT3, POU4F3, HIC1, HES5, GSX1, ARID5A, NOTO, NHLH1, EMX2, NFATC2, SPIC, TBX5, VAX1, SREBF1, PDX1, TCF12, CTCF, OTX2, SCRT2, KLF12, FOXH1, SOX10, HMX3, RREB1, TBX20, PAX6, ASCL1, PBX3, TEAD2, ONECUT2, TFAP4, FOXC1, HOXA13, SHOX2, SCRT1, SMAD4, FOXL1, TWIST1, CENPB, GRHL1, FIGLA, GATA2, SOX4, LMX1A, REST, TBR1, NEUROD1, SP2, OLIG1, GLI2, IRF8, FOXJ3, SOX11, TBP, HNF4G, HLTF, SIX2, REL, MEOX1, SP8, EGR1, CEBPA, ATOH1, HOXC11, HOXB2, THAP1, MSX1, HOXA9, SPZ1, IRF3, TEF, E2F3, PITX3, RUNX1, MZF1, LEF1, HOXC10, MGA, BARHL1, IRF1, FOXK1, HSF2, VDR, CREB3L2, ZFX, SOX21, FOXA1, HES7, TEAD1, AR, MECOM, MTF1, POU5F1, SOX3, EGR4, LHX6, BARX1, NR3C1, MYCN, HSF1, SOX8, ZNF384, VAX2, MYBL1, RORB, JUN, USF1, TBX2, GLIS3, GCM2, ESRRG, PPARG, TP73, HOXD3, STAT3, GATA4, TBXT, SOX6, FOXQ1, HOXD9, MIXL1, EOMES, TFE3, FOXG1, HMX2, KLF16, HOXA5, NFKB2, CREB5, CUX2, ESRRB, ISX, EN2, ATF4, TCF7, RARA, RXRA, SOX1, PLAG1, TP53, SRF, HOXA10, TBX15, KLF4, SNAI2, GMEB1, NFIC, BACH2, LHX2, ALX4, ELF4, FOXD3, NFAT5, EVX2, TFAP2C, SIX1, SRY, NR2E3, DLX2, PRRX2, ZBTB7B, HSF4, IRF9, FOXP3, SOX5, ETV2, POU2F2, POU6F2, HES1, PAX1, ZIC3, KLF13, ALX1, ZBED1, NR2C2, FOXK2, NR4A2, NFIX, HINFP, PROP1, GLIS2, FOXO4, CREB3, PBX1, TCF3, ARID3A, BHLHE22, XBP1, GFI1B, RELA, ZNF143, DLX3, CEBPG, SPI1, TP63, GBX2, CRX, HOXD8, HOXB3, MSX2, NFYA, NFATC1, ZIC4, FOXP2, POU2F1, EVX1, POU4F2, ISL2, OTX1, STAT4, CREM, ELF5, JUND, ONECUT3, POU2F3, YY1, RUNX3, TCF21, TEAD3, GATA1, MAX, ELF3, MYF6, FOXP1, MEIS3, POU4F1, ONECUT1, HOXC13, EMX1, GATA5, NR2F6, HOXB13, HESX1, DLX1, LIN54, RFX2, ZBTB7C, ARID3B, MEF2B, E2F4, CLOCK, TFDP1, ZBTB33, POU3F2, MAFF, BHLHA15, ZNF24, NFKB1, EGR2, HOXA11, RUNX2, SOX13, RFX3, SP1, GSC2, HMBOX1, NEUROD2, SOX2, NR2F2, ZNF423, CUX1, RFX4, TGIF2, IRF2, NR5A2, RORA, FOXA2, PRRX1, TBX19, NFIA, GSC, TFAP2A, CTCFL, JUNB, RELB, ESRRA, HOXC12, TFAP2B, BHLHE41, HNF4A, TWIST2
Column: 41467_2022_29142_MOESM10_ESM.xlsx-Figure_6b-tf

Paper: PMC8931048
